Paper: PMC6400500
Source: Rummagene, which extracts columns of genes from supplementary tables. Genes are given as human symbols even where the study used another organism, and not in the table's order.

Column: elife-40234-table1-data1.xlsx-Sheet1-Table_1_Candidate_Proteins_that_Switch_Topology_via_Regulated_Alternative_Translocation
Caption: revealed that ~100 transmembrane proteins, most of which are GPCRs, met our searching criteria (**Table 1—source data 1**)  Proteins containing a GXXXN motif in their first transmembrnae helix
Genes (92): ACKR2, ACKR3, ACKR4, ACKR5, ADRA1A, AGTR1, AGTR2, APLNR, BDKRB1, C3AR1, C5AR1, CCR1, CCR10, CCR2, CCR3, CCR4, CCR5, CCR6, CCR7, CCR9, CCRL2, CX3CR1, CXCR3, CXCR4, CXCR5, CXCR6, EDNRA, EDNRB, FFAR3, FPR1, GALR1, GHSR, GPER1, GPR15, GPR174, GPR183, GPR25, GPR37L1, GPR45, GPR75, GRPR, HCAR3, KISS1R, LPAR4, LPAR5, MAS1, MCHR1, MCHR2, MLNR, MRGPRX1, MRGPRX2, MRGPRX4, NMUR1, NMUR2, NPBWR1, NPY1R, NPY2R, NTSR1, NTSR2, OPN1SW, OPN3, OPRD1, OPRK1, OPRM1, P2RY1, P2RY2, PRLHR, PTGDR, PTGDR2, PTGER1, PTGER2, PTGER3, PTGER4, R3HDML, RXFP3, RXFP4, SSTR5, TAS2R1, TAS2R10, TAS2R13, TAS2R14, TAS2R19, TAS2R20, TAS2R30, TAS2R38, TAS2R4, TAS2R41, TAS2R43, TAS2R46, TAS2R50, TM4SF20, TM4SF4
